Gene lists read by software from the paper's tables and supplementary files (Rummagene). Names were converted to human gene symbols, whatever the organism studied; row order is not kept.

Genes (514): NDUFA13 PSMC6 GABPA COPZ1 STOML1 NVL LRP5 CYLD FKTN SLC25A28 PTP4A1 PTOV1 DDX39B FBXL17 RAB34 CDC27 GSDME UCN SYVN1 USP19 RETSAT FAS USF1 CES1 TRIQK ZNF274 XPNPEP1 MAP7D3 HMG20A TBC1D22A DHX36 ATG5 RPS3A EIF2A TNFRSF10B NOMO1 TCF12 FXR1 NDUFB2 ZNF768 JDP2 TRAP1 ANAPC5 OSBPL8 METTL23 MEN1 NHEJ1 UBE2D3 H2BC5 RER1 ZNF559 NUDT9 EZH1 CNOT10 RMDN2 FAM131A MCFD2 DDX6 SAMD9 PTGFRN PPP6R3 COQ9 TXNRD2 ADNP PLXNA2 RABL2B AKT2 DOCK4 HP1BP3 ATP5PD ZNF573 TPK1 COQ6 PSMC4 PPIL2 MTA3 BTN2A2 DHX32 PPFIA1 GNAI2 DHCR7 GSDMD NOL3 CEP164 CCAR2 MOB4 TNIP2 BTF3L4 IDH3A ZMYND11 CTBP2 TCP11L1 NEK8 RNH1 HMBS UFSP2 ANXA6 NFIC KCNE3 IFITM2 KCNC3 NFKBIB NBEAL2 SSBP1 BMI1 MT1X SELENOT MTIF3 RUSF1 OAZ3 USB1 API5 C9orf72 VPS33A ACSL5 SEPTIN10 PCTP IER2 CCDC90B MAPKAPK5 SDHD SLITRK4 EIF3G CISD2 RCN2 PCGF6 NIF3L1 STRADA KCTD20 ADM GGCT VPS11 PELI3 MLX DAZAP1 MRPL21 RAB8B CCT6B TREX2 EVL CDKN1A TRAPPC5 RABEPK HDAC5 TIPARP BIRC2 PLK2 CCDC126 DHRS9 LY86 JPT1 SMYD2 ATP6V1H BCAS3 MDM2 PIGL TNFAIP8 NAXE ST3GAL2 CLCN6 ATG16L2 RBBP4 PCCA GLYCTK TMBIM6 STK17A NTAQ1 CSF2RB ZNF506 ALMS1 TOB1 ERGIC2 CTDSP1 CLTA SIDT2 RSAD2 KCNAB2 SLC16A6 LTBR GOLGA2 DAPK3 INO80C PCBD2 RAB1B RRM2B MRPS18A S100A6 RFX3 SLC36A1 TLE4 DIS3 STX3 ACER3 PPP1R37 BRD1 TRIM22 CSTF2 ZNF649 OSBPL3 CTDSPL GAS7 TEP1 GAS2L3 DHX58 RNF24 NELFA RTF2 GRHPR SP3 VRK3 NR2C1 FOXP1 FAM107B CYB561A3 AVL9 PTPN2 GRINA TVP23C HACD3 BRCC3 NARF PAPOLA TM2D1 ZFYVE1 IMPDH1 VPS37A ZNF37A PHETA1 ACLY H2AC6 DDB2 C17orf75 U2AF1 ZNF579 GADD45A PRMT1 RARA SORBS3 SMARCA4 PIK3R1 GRB10 IL21R EPB41L1 DZANK1 VKORC1 TMEM33 TTC3 KIAA1191 UBE2Z ANAPC13 ATN1 FASN TMEM161B UBXN11 HARS1 NBN FOXRED2 MRPL55 SF3A1 THOP1 RUFY1 ZFHX3 GTF2I ATOSA SLC1A3 ASB8 ZBTB34 C1QC APP TAF2 CCSER2 GRSF1 TCN2 NOTCH3 SMC4 SLC25A30 SPIDR GMFB PIK3CA RPP14 FXYD5 ZNG1A FDFT1 TSNARE1 ARHGEF1 MYO19 PPIA ZNF587B ZNF598 PNPLA6 ACTR2 SCP2 RASSF2 WDR18 OXA1L HIRA RPUSD4 SPOP ICA1 B4GALT7 NCAPH2 PUM1 MS4A4A ELP3 TSPO SENP6 TMCC3 ENOX2 RPS14 PELP1 NAE1 ZNF575 COX7A2 HSP90AA1 LPAR6 PDHA1 AK4 TMEM68 MICU1 DBNDD2 SDCBP PARP3 EXOG WDR19 SIGIRR APOBEC3C HLA-DMA GET1 PI4KB PMS2 EXT2 PSME3IP1 SLC30A6 DUS2 ABCB7 ARPC1B INPP5F PBX3 RNF10 SUCLG2 ZMAT3 SLC29A1 PCCB TXNDC15 ZNF48 SYNGR2 AMZ2 TBC1D10B TOP1MT UGDH HERC4 CLEC2D MCTP1 SEPHS1 NQO1 H1-0 SPG21 MVD INKA2 ZSCAN16 CCNT2 ZNF169 PAPOLG SANBR IDUA PRPS1 DAPK1 NDUFB9 IMPA2 ATP13A3 TRNT1 ATG13 SPART METTL5 SPCS2 BAX ZSCAN30 SIRT3 ACAA2 ERBIN HSPH1 MIER3 FDXR CIAO3 SLC7A8 FAM168A CD80 SHLD2 PNKP SMARCE1 BNIP1 SUPT7L SEC61A1 ANAPC11 TENT2 TM7SF3 CYFIP2 PPP2R1B LYST DHCR24 FNDC3B ZFAT LRRC23 PADI4 SCAMP1 MCRS1 TAOK3 PPM1B MCRIP1 BAD CLK3 RAB11FIP4 CHMP4A ZNF142 SMC6 TUBGCP2 NPRL3 RPS19 RNMT SH2D3C HSD17B4 CCDC32 SLC4A2 SGMS1 COPS8 ERI1 ASAP1 DUS3L TPGS2 EIF4G1 MATR3 CD9 MT-ATP8 PHB2 SLMAP SECISBP2 TP53I11 HMGXB3 ZNF638 MCM9 TERF2 HIPK3 STOML2 GPR137 RANBP1 GOLGA3 DCAKD LAP3 RTEL1 CSPP1 SLC30A3 PTPA CAPZA2 CD86 LARS1 SON TP53INP2 CLN5 WBP2 CMTR1 RNF170 DET1 SCRIB ALDH7A1 SYK ATP5MC1 INSR TMEM219 TREML1 PSMA4 ARHGAP6 FFAR4 INTS3 RALB HEATR6 SULT1A1 PARP2 CD33 RNPEPL1 ATP8A1 KIAA0753 TCTN3 DNAJC16 CYTH1 RCBTB2 KIF13A ACTA2 EHMT2 KLF6 MCMBP MRPL34 TP53 SLC75A1 IP6K2 EIF4ENIF1 DSN1 CCT7 ZNF235 NHERF1 SNX12 FBXL20 NDOR1 CCDC112 SLC61A1 ACP5 DNASE1L1 ARHGAP5 TUBB6 UBL5 FGFRL1 SLC3A2 SRRM1 PANK2 TRIP10
Column: CTM2-10-e41-s004.xlsx-up_RM-H2O2_vs_RM-Ctrl-Unnamed_1
Caption: Table S2. Differentially expressed genes between macrophages treated with or without 100 µM H2O2  Click here for additional data file

Genes (402): ATPAF1 RAD51B DGKZ NFYC ZNF331 TRIM26 PRNP DDX6 SYNGR2 COA8 LPIN1 RPL22 YIF1B GPR34 TOP1MT CLEC2D DAPK3 COQ6 BAZ2A FBXW7 NARF FNBP1 YAF2 PPP2R1B CD81 EXOSC3 BABAM1 RPS19 DNAJC6 TGOLN2 DPYSL2 PRC1 ST3GAL6 TMEM106C SEC61G RUFY1 ZNF282 CORO1A CLIP2 ITPK1 ACAA1 FBXL12 ITPRID2 SYTL4 MPHOSPH9 PRPSAP2 ADM BET1L ST3GAL2 MKNK2 TPM2 ZBTB7B FPGS SLC1A3 PAPOLA LAMTOR5 SIRAL1 MCTP1 BIRC5 MICAL3 FAM107B ZNF540 DCAF7 GOLGA7B AURKB BCAS3 NAGPA ABHD17B SF3B2 SEPTIN7 PIK3CA NASP AKT1S1 UPP1 ALG8 PHKA1 NPIPB4 PSMB9 METTL9 ANKHD1 C2 EXT2 POLR2E FAM131A ARAP1 APOC1 FLACC1 ABCC5 TMEM114 IFT27 RELB ACLY GIGYF2 UBXN11 COA4 STXBP1 ATP2C1 GRK6 RNH1 TMOD3 PRMT1 ATG5 ISG20L2 CENPH CTDSPL FARSA DR1 SLC25A19 SLMAP PMFBP1 ARSG PREB CNOT10 TMEM121B C12orf75 FAM234A IDUA BIN3 PSME3IP1 CHST11 DBI NUDT9 AKT2 CYTH1 MATR3 FOXP1 DHX36 GIN1 DBNDD2 FYN PPIL2 YLPM1 CES1 MRPL55 MRPS2 GAS7 PHF8 PTPN2 PTPMT1 PPM1A HDLBP PPP6R2 TNIP2 LILRB5 SPG21 EPB41L1 TCF19 CHIT1 WASHC5 PPIA LARS1 HSP90B1 PARL IGSF8 TBC1D3F CCNB1 P3H1 RCN2 ACSL5 AASDH GAB3 JRK SQSTM1 KLKB1 L3MBTL4 RPL37 AK6 POLR3E RGS20 TMEM219 TPM3 GOLGA2 EPS8 MXI1 ZNF302 PHETA1 HAUS3 MCRS1 ANKMY2 CBFA2T2 YWHAZ VRK3 SLC35A3 FIRRM TRIT1 CCAR2 ENTPD6 RNASEH2C RNF145 SLC25A10 CDK17 EPHB6 FASN CHCHD7 MTRR MOB4 CSNK1D LEPROTL1 PCBP2 AMZ2 SPOP ATP8A1 SLC29A1 RAN GLRX NHEJ1 FBXO38 ITM2C TRAPPC12 ACTR3 TAOK3 MPC1 CHPT1 WWC2 FBXL5 CFAP298 P4HB SMPD4 STIP1 NRDC TMEM33 APP COPZ1 RCAN1 MTFP1 SPP1 DNAJC19 ZSCAN30 CTTN MRGPRF SIDT2 SNAPC3 ZNF888 CIZ1 GSPT1 ACTR2 CCDC32 LRRFIP2 TRIP10 RER1 AMIGO2 ASPSCR1 MERTK SEMA6B VPS51 VPS37A UTY OSBPL5 MCFD2 CTSH PKMYT1 IQGAP2 PGAP6 IER2 CTNND1 CSTF2 ERCC3 S100A16 PTGDS GRN SMARCA4 PMS2 RPS6KB1 CLTC AZI2 DIDO1 CTDSPL2 CEP170 ABHD6 PAK4 RAD17 IST1 GPAT2 ADAM15 ZNF559 PPM1B FOCAD YPEL5 GET1 HCLS1 LPAR2 CLCN6 PUM1 LGALS3BP CYFIP1 CCDC142 ATP2A3 ZFYVE1 SLC35B4 MPST GNPNAT1 GABPA PATZ1 NBDY UGDH SORBS3 ZNF875 CCDC159 CPM INTS4 NPRL3 XPNPEP1 LPAR6 ZNF395 B4GALT4 CLTA CLU PSD3 SNX12 RNF217 ZNF83 LYST SPHK2 R3HDM1 KIFC1 RPS2 SEC61A1 ENOX2 HSD17B4 SDHD LCMT1 WASF1 RELT TLE4 MAPK9 CGGBP1 EZH1 KLF16 SLF2 RBM4B ANXA2 CETN3 CDK16 PTP4A1 SCRN1 FN1 PLB1 HMGXB3 RASA4 EIF6 TEX14 EIF4G1 TBCCD1 MRPL3 SUPT7L BCKDHA ATP6V1H SHMT2 FRMD4A NCBP2 USP48 ZNF48 COPS8 TIAL1 TP53I3 ZNF696 NPC1 TMEM45B JADE2 VPS35L ZNF383 DNASE2B ZNF551 GATAD2A SLC38A6 PRKAG1 SLC44A2 VAT1 FBXL17 DAZAP1 RNF6 TCTN3 PDE6G SUCLA2 PTPN7 STARD10 AK4 USP16 TRAPPC5 SH3TC1 COG6 ARPC1B SLC1A2 ATG16L2 NOMO1 LOXHD1 NAA40 TOP3A ALDH3B1 FAIM SPON2 TAOK2 SAP130 CTSK SFSWAP SRSF7 TMBIM6 OSBPL8 PWP1 TIPARP NPM1 RIOX2
Column: CTM2-10-e41-s004.xlsx-down_RM-H2O2_vs_RM-Ctrl-Unnamed_1
Caption: Table S2. Differentially expressed genes between macrophages treated with or without 100 µM H2O2  Click here for additional data file

Paper: PMC7403727
